Paper: PMC7567644
Source: Rummagene, which extracts columns of genes from supplementary tables. Genes are given as human symbols even where the study used another organism, and not in the table's order.

Column: 41571_2020_Article_388.nxml--Gene
Caption: Protein-truncating variants (PTVs) in approximately 1**2**  Genes with rare variants associated with an increased breast cancer riskATMBARD1BRCA1BRCA2CDH1CHEK2NBNNF1PALB2PTENRAD51DSTK11TP53
Genes (13): ATM BARD1 BRCA1 BRCA2 CDH1 CHEK2 NBN NF1 PALB2 PTEN RAD51D STK11 TP53
